Paper: PMC6534361
Gene lists read by software from the paper's tables and supplementary files (Rummagene). Names were converted to human gene symbols, whatever the organism studied; row order is not kept.

Column: oncotarget-10-3315-s002.xls-Gene_Table-Unnamed_3; oncotarget-10-3315-s002.xls-Average_Ct-Symbol; oncotarget-10-3315-s002.xls-Average_Delta_Ct-Symbol; oncotarget-10-3315-s002.xls-2_-Avg_Delta_Ct-Symbol; oncotarget-10-3315-s002.xls-Fold_Change-Symbol; and 1 more
Genes (89): TOP2B TOP1 MVP TP53 HPRT1 CYP2B6 NFKB1 CYP3A5 XPA AP1S1 CCND1 CCNE1 TNFRSF11A DHFR ABCC1 ACTB RARB ATM EGFR ERBB2 CYP1A1 RELB ABCC5 ERBB3 CDK4 FOS HIF1A AHR ABCC3 PPARA FGF2 BAX ABCC2 PPARG BLMH CYP2D6 CYP3A4 B2M CYP2E1 UGCG CYP2C9 SOD1 TOP2A APC ESR1 GAPDH NFKBIE CYP2C8 GSK3A CYP2C19 NFKB2 ESR2 PPARD CDKN2A AR MET RPLP0 BCL2 BRCA1 CYP1A2 NFKBIB ABCB1 ELK1 RARA RXRA IGF1R RB1 SULT1E1 ERBB4 ABCG2 TPMT BCL2L1 NAT2 CDK2 GSTP1 ERCC3 RARG RXRB MSH2 BRCA2 CDKN1A CLPTM1L ARNT CDKN1B XPC MYC IGF2R EPHX1 CDKN2D

Column: oncotarget-10-3315.nxml--Group_Comparison
Caption: The top five upregulated and downregulated genes from each treatment comparison are outlined in **Table 1**  Most differentially expressed genes from pathway focused qPCR array29.2CYP1A2CDKN2AARABCB127.74CYP2B6SULT1E133.41RARBXPA11.16ATMARNTBCL2NAT244.81APCCYP1A1MSH22.5716.69
Genes (15): CCND1 ERBB2 GAPDH NFKB2 BCL2L1 NFKBIB RELB CYP1A2 RARG ABCC1 CYP2B6 PPARD ELK1 CYP3A5 CYP3A4

Column: oncotarget-10-3315.nxml--Fold-change_up
Genes (15): ABCB1 AR CYP1A1 BCL2 ARNT MSH2 CDKN2A NAT2 CYP2B6 XPA ATM APC SULT1E1 CYP1A2 RARB
